Paper: PMC8421367 (part 1 of 3)
Gene lists read by software from the paper's tables and supplementary files (Rummagene). Names were converted to human gene symbols, whatever the organism studied; row order is not kept.

Column: 41421_2021_316_MOESM2_ESM.xlsx-Table_S1_1_Overlapped_genes_d6-Unnamed_1
Caption: human blastocysts7. Comparisons of our results with data derived from E5–E7 blastocysts7 revealed 40, **1**  Supplementary Table S1
Genes (213): PHACTR2 OTX2 SLCO1A2 FST GLYCTK CELA3A PRCP PDGFRA ATP1B1 STX3 IL6ST GNA13 SPATS2L SMAD9 UGDH PGP ACTC1 B4GALT4 ID2 KCNJ13 GOLM1 NID2 TOMM40 CNIH3 SYT13 PHLDB2 SRSF12 AMOTL1 PGM1 FN1 ZCCHC24 GALNT7 UBE2S GCNT3 OGFR DUSP4 APOL4 RNF115 TMEM123 TFCP2L1 EPN1 CELA3B APOA1 DPP4 CALCR RASGRP2 FGG TM6SF2 EDEM1 CARMIL1 POMC NDUFAF8 GMPPB CAPN13 TBC1D12 HDGFL2 COL18A1 PIK3R1 JUN HLA-DRB1 ATP7A CDH11 EOMES CDH2 CPN1 SERPINH1 CIB2 CDC34 COL4A1 TRIM16 P4HA1 MIIP TEDC1 AP1S2 ROR2 ID3 ALDH1A1 TLE2 CLTB RGS5 CA4 PITX1 MIB2 MMD MPC1 EXTL3 GASK1B FRZB MYO10 TMEM88 MTTP SP8 CCDC85B LBH TNFRSF10D CREB3L3 FGFR3 RSPO3 MGST2 CNKSR3 HS3ST1 CACHD1 SLC12A2 PROS1 MYL4 CTSE HNF4A PPP1R15A LGALS2 NACC2 NOG GPR161 KIFAP3 SPINK1 DENND2C COL4A2 PAG1 SF3A2 DYNLT3 MANEA SBSPON KCNJ16 CERS6 DAB2IP ANKRD1 TMEM92 DNAJB4 ALCAM NOP53 GADD45GIP1 RAB5IF SELENOT MARCKS RGMA RHOBTB3 NID1 BCAR3 XBP1 IGF1 CHIA XPR1 CAMK2D AMBN PDPN RNASE1 MCU GATA4 SRGAP1 KALRN ALDH2 MBOAT2 ASPH TNIP3 CMBL CRYZ GCKR KLF9 SNRNP70 HNF1B PCBP4 TRIM2 ERF ST3GAL1 SOX17 ROBO1 PTK2B PAPSS1 FLRT3 BMP6 IFITM2 FRMD6 GPC3 P3H1 ACSL1 LIPG MAP2K6 RAB37 SDF4 KBTBD8 KIT P3H2 ELF3 KLB APOA2 ADAMTS1 GATA6 ABHD6 FOXA2 TP63 ITIH5 HMGCR C1orf122 KLRG2 BIK SLCO2A1 HABP2 SALL1 NAGLU TMEM171 DEPDC7 PARD6B PITX2 FERMT2 VWA5A GPX2 ADD3 CADM1 SERPINE2 ACO1 BMP2 GSN JPT1 VIL1

Column: 41421_2021_316_MOESM2_ESM.xlsx-Table_S1_1_Overlapped_genes_d6-Unnamed_2
Caption: human blastocysts7. Comparisons of our results with data derived from E5–E7 blastocysts7 revealed 40, **1**  Supplementary Table S1
Genes (417): OSBPL1A LMX1B CIDEC TBL1X NT5DC3 PERP SUN3 DTX4 ARHGEF17 TTC28 TAGLN2 FAM110B NAXE RAB36 FAT1 TEAD1 PRKAR1B SPTAN1 ALPP ST6GALNAC2 MESP1 PIP5K1B MYC CHD7 ARHGAP10 QPRT DLG2 CYP26A1 YES1 URAD SOAT1 GM2A CCKBR AJUBA KCTD20 ACE2 ERGIC1 ZMYND11 DOT1L DAG1 PUS7 OLFML1 SMAGP MISP GJC1 TMEM45B MYO6 GDPD3 PABPC4 FBXL18 SNX29 NUAK2 PTGES GINS2 WWC3 EZR TRAF3 PWWP2B LRP2 ODC1 ARHGAP29 GRHL1 MYH9 ANLN SLCO2B1 C1orf21 EPS8L2 ITGB4 C4BPB GLIPR2 GATA2 STXBP6 HOXC13 MPST SETD3 SMPDL3A PDP2 CLIC3 GATA3 PRPF19 RBM47 DNAJC6 ACTN1 PTP4A1 CCDC125 TMEM64 L1CAM GYS1 PDCD4 PKIB TSPAN1 ADK TFRC FASN S100A6 ZFHX3 TLE1 HAND1 SH3TC1 GALNT11 SLC11A2 HMGCS1 LAYN LLGL2 SH3KBP1 ATP6V1C2 SLC39A14 SLC7A8 BUB1B LMNA AGER KRT18 ADI1 TPM4 PPME1 TBC1D4 UBL3 ADAMTSL4 CTTNBP2 BCAM ZNF385A SYBU GALNT10 ST14 CRYBG2 SLC16A1 CD24 HPRT1 CACNB2 LAD1 PCLAF HOATZ MYOF ODAM SMIM1 RASGRF1 TFAP2C PLAC8 RGS13 PLCD3 SNX2 RIOX2 SFXN1 MVD DSG2 SLC19A3 NRN1L CD55 ADGRL2 PLXNA1 CCDC88C RAI14 FNBP1L TJP3 ADAM9 LMOD2 EGFR TMC5 TSPAN15 ENTPD1 LYPD2 CNDP2 AGPAT5 PALLD IFT25 TBC1D1 PRKAA2 RGMA TNFSF12 ATP6V0A4 FYB2 TEKT5 AKTIP SLC15A2 ABCC4 AMMECR1 HSD17B1 SPSB4 HAVCR2 ARHGAP23 FECH KRT8 NLN MGST3 RALGDS EMP2 C6orf132 CELA1 STX7 PHOSPHO1 KHDRBS3 SKP2 CDX2 SLC46A1 MYO1C HS6ST2 OSBPL6 PLS3 RNF212 PDLIM1 STARD10 B4GALT5 ENPEP LAMP2 LIMK2 MAPK14 THEM6 SFXN4 PDGFA ANKRD6 TCF7L2 MOB3B WNT7B CFD UBE2G2 BASP1 ECHDC2 MFN2 TCF7L1 HOOK1 AMOTL2 PLEK2 WLS GPRC5A DIAPH3 CDC42SE2 FOLR1 CD53 RALBP1 CDK6 FRMD4B DIS3L NKD2 TACC1 IDI1 GCH1 CASP6 HEG1 HAVCR1 SPIN4 C1QTNF6 PATJ CAMKK2 VGLL4 PPIF PLEKHF2 FABP3 CLDN10 TMEM97 XPNPEP1 BAIAP2 TSEN54 COG3 TACSTD2 SH3GL3 CCNE2 RHOU RASSF2 ACSL6 GBGT1 GAB2 EBNA1BP2 CTDSPL LARGE2 NHERF1 ABCG2 DHCR7 NPC2 PKP3 EFNA1 RAB25 COBLL1 NPBWR1 LIMA1 MYCT1 ATP6V1B1 CD36 CA12 ACKR2 TET2 GNPDA1 SLC12A3 CERS5 CITED4 TMPRSS13 HES1 MTUS2 C2CD2 RFLNB RFK WNT7A CAST BTBD3 ANKRD33B TMTC3 PLEKHA6 SHROOM2 MYORG TMCC3 ATP11B FDFT1 DLX3 PTPN21 SLC7A2 PIEZO1 SLC35C1 FHL2 SLPI WNT6 FAM78A INA CCDC51 SATB1 ALAD VAMP8 NENF SEMA3F EMILIN2 PIWIL3 DPF3 UBE2J1 SLC38A1 GART PWP1 MGST1 SH2D4A DOCK9 BAIAP2L1 PAXX TFAP2A ADAM15 CLMB S100A16 SLC25A37 DLC1 MYL11 ACTL8 CEBPA PRR5 MPZL1 EHD4 GRHL2 CCDC34 PEX11A TMPRSS2 SH3BGRL2 KLHL23 PPT1 DAB2 LRRFIP1 COMT GREB1L SPART B3GNT2 ELOVL6 RAB11FIP4 TMEM106C CLIC4 SMAD5 ARHGEF26 ECHS1 TLCD4 JUP CLDN3 DNAJC1 PRSS8 SLC28A3 PSTPIP2 MRPL52 SLC25A19 SLC7A4 HIP1 RPS6KA4 JDP2 CEP290 WWC1 RASGRP2 FXYD4 RHPN2 TGFBR3 ITSN1 ATP8B1 ZNF362 RAB11FIP1 FDPS SLC34A2 HIC2 KCTD12 ARHGAP18 REEP1 GABBR2 RAB20 TRPM6 NPPB DHTKD1 KRT19 STAG3 VAT1L STEAP3 ANXA6 RNF207 SLC7A5 RAB31 CDH1 SRPK1 TMEM171 MCOLN1 SLC48A1 DBNDD2 CLDN4 WEE2 TGFBI TSEN15 GRHPR TIGAR NIM1K KCNC3

Column: 41421_2021_316_MOESM2_ESM.xlsx-Table_S1_1_Overlapped_genes_d6-Unnamed_3
Caption: human blastocysts7. Comparisons of our results with data derived from E5–E7 blastocysts7 revealed 40, **1**  Supplementary Table S1
Genes (307): PSPH CCNB1IP1 CDT1 UTF1 RPLP1 COL4A2 CCNI RAC3 CRABP1 XRCC5 ATP5MC3 CCDC160 PHF6 PFN1 VIM HMGA1 HSPD1 APRT POU3F2 RPS15A SHMT2 RPL7A DHFR TMSB15A RFC2 MT-ND5 IMPDH2 DRAXIN DEK MT-ND4 GPI SINHCAF ODC1 LIN28A CLNS1A H1-0 MARCKS PDLIM1 TPI1 NDUFB8 SNX2 GSPT2 TUBA1B HMGA2 SRSF7 NHP2 FADS1 ESD DYNLL2 TUBA1A PTMA H4C3 HDHD5 MGST1 RPL22L1 MEIS2 RPL14 COL4A1 VKORC1 ARRDC4 EEF1A1 SLC25A6 SSRP1 NRCAM IFI16 ECH1 IPO5 IGFBP5 CCND2 DNPH1 FST EBPL CCNG1 PAFAH1B3 LAPTM4B MRPL12 PPAT RPL11 FKBP3 TXNIP ZFP36L1 BARX1 TUBB FBXO17 GYPC NDUFB11 MT-ATP6 RPS2 LDHB TCF7L2 PCDH18 LTA4H PRDX3 NDUFB9 PPA1 TMSB4X PGK1 RNASEH2A RND2 SOX2 SERBP1 NES MLEC FZD7 CECR2 COXFA4 TXNDC17 HSBP1 CXADR KDM1A PPP1CC MCM3 NME4 STMN2 TMEM97 NUCKS1 TAGLN3 TYMS CBX5 HNRNPD ACAT2 SDHC DPPA4 SNRPD1 PGAM1 TMEM64 COTL1 H1-1 PTMS MYH10 PBX1 PYCR1 MAP1B CD24 ARL2 TRAP1 TTYH1 RANBP1 RBMX RBPMS SNRPF GPX1 POU5F1 APEX1 DPYSL2 CDCA7L EID1 PPIA RPS23 FSCN1 APOE PRDX2 FGFBP3 EIF5A LRP2 ADSL IGDCC3 NIPSNAP1 FAM162A ZEB2 CRABP2 RPL12 PDPN ADH5 MSH6 LDHA PRSS23 NR2F1 NPM1 SNRPB GJA1 GADD45GIP1 HNRNPA1 SNRPN SLC25A5 C1QBP POLR2I COXFA4L2 ATP5PO STMN1 BOLA3 ZIC2 CDK4 CSRP2 NME1 HELLS RPL3 DCTPP1 ACTB DARS1 MZT2A BEX1 GAPDH ALDOA GNAI2 PCDH8 SPSB4 MT-ND1 MYCN PRKDC TRIM71 FILIP1 LIX1 PODXL SEPHS1 PRTG BCAT1 RPL10A IFITM3 YWHAE UQCC2 FZD3 L1TD1 FXYD5 DTD1 RAN TPM2 CDV3 FDFT1 FBL CA9 TOX3 WDHD1 RPL31 HINT1 RPL28 G6PC3 SFRP1 MT-CYB SRSF2 IGFBP2 BEX3 CENPH IDH1 EEF1B2 NDUFAB1 PAICS GCSH METRN SC5D SET USP44 RASL11B PLP1 PSIP1 DUT ABRAXAS1 UNG SUMO2 FRAT2 KCNQ2 NKTR SLC16A1 PCLAF LITAF WDR54 RPS9 CMTM7 TKT TUBB2B RPSA RPS3 MT-CO1 NDUFS6 NNAT COX6B1 TRIM2 CD81 MT-ND2 SRI RBM3 CALB1 ID2 PARP1 RPS4X CENPV LGR4 MAD2L2 MARCKSL1 GINS2 RPRM MT-ND3 CCND1 MDK LAMTOR4 SOX21 YBX1 COX8A GSTP1 TBCA MT-CO3 ATP5MC2 RNF130 ITGA6 FGFR1 MT-CO2 ATP5MF TBCB CFDP1 ATF5 OLA1 DST NDUFS5 ADISSP VCAN NAP1L1 P4HA1

Column: 41421_2021_316_MOESM2_ESM.xlsx-Table_S1_1_Overlapped_genes_d6-Unnamed_4
Caption: human blastocysts7. Comparisons of our results with data derived from E5–E7 blastocysts7 revealed 40, **1**  Supplementary Table S1
Genes (411): RUNX1T1 SEC11A ATP5F1E EIF3E PTK7 BRK1 S100A13 SMC5 IRX1 IGF1R KLF6 LGALS1 GAPDH SERF2 NRP2 NES TMEM165 ZFP36 IER2 HINT1 TMSB10 ATP5MC2 RBFOX2 RRAS RAB1A POLR2J3 CAST ACSL3 MXD4 RSF1 BOD1L1 LAPTM4A SRSF2 RPS3 F2RL1 AXL COL18A1 LIMS1 NMB AHNAK COL5A2 ACBD3 FAM3C VKORC1 NPW FSTL1 HSP90B1 NKTR RCN3 CMTM3 TSPAN6 UFM1 DLX5 SVIP ASH1L GSN COMMD6 FOXC1 PLD3 SEC23A SEC62 EPCAM GUK1 ORAI2 ANXA3 MT-ND5 PRTG MT-ND4 AKAP9 SELENOW OXA1L AKAP12 LPP PPIB MZT2A TSLIG3A ELK3 CNN2 COL1A1 MT-CO1 CXCL14 SERPINF1 RPS14 SUCO SORBS3 ITM2B CNN3 ALDOA SERTAD4 SDC4 YIPF3 PFDN5 ID1 GNG5 ATXN7L3B IRX3 CALR ARF5 SPARC VIM RHOBTB3 RPL29 CNPY2 OPTN TMF1 RPL10 NECTIN2 RAP2B RRBP1 ITGAV BAMBI MYL12A FLRT2 ARL2BP WDR54 DDHD1 DDOST FOS PDLIM7 EMP3 DDX5 TRAPPC1 YIPF5 DIS3 NDUFB11 SELENOS BCL7C OST4 ALCAM FUS CCDC80 EMP2 RAB13 KDELR2 NRIP1 GSTO1 BTF3 MAGED1 FN1 MYL6B RPL35A LAPTM4B PTMS CD63 BMP4 CCN2 NREP HEY1 RBM3 CANX RPL19 FLNA RPL7A PKDCC NR2F2 CCN1 APP PPDPF GOLGB1 RAB34 DNAJC4 ACTC1 FLRT3 SLC25A6 ZYX GOLGA3 ZNF503 P4HA2 ARMCX3 MAGED2 SMARCA1 COL6A2 PDLIM4 KDELR3 CLDN6 RCN1 WSB1 TMCO1 SELENOM CDK6 CALU PLTP GRN CD99 NPC2 MDK HES1 IKBIP B2M GPI WDR83OS P4HB DLX2 CRABP2 SLC39A7 PDIA6 MMP2 TMSB4X SVIL CD151 YIPF2 S100A16 ATP2B1 MTDH PDLIM1 ID4 SCAF11 SOX15 ARL6IP5 CUX1 TMED3 ZFP36L2 OSTC MPC2 PTN SPTBN1 CREG1 SSBP2 PRDX4 PDIA4 SKIL MSX1 MAFG MT-CYB PFN1 APOE CACUL1 DSG2 CKAP4 P4HA1 S100A10 BST2 ARL1 RND3 ATP1B1 SEC24D RARRES2 S100A6 EFNB2 THY1 LAMTOR5 PRICKLE1 PJA2 TPM2 EGR1 KMT2A STOM MAGT1 KDELR1 SH3BGRL3 EID1 LOXL1 ANXA2 CADM1 DUSP1 DLK1 RPS4X LOXL2 PALLD APEX1 FARP1 TUBB2A AGPAT2 TXNIP IRX2 NQO1 ABRACL LPGAT1 GPC3 ZNF608 CTSV TAGLN2 TIMP1 MYL9 FSCN1 LMAN1 FKBP10 SMDT1 SEC31A LIMA1 ETS2 TMEM9 ACTG1 C6orf141 TUBB6 GPC6 S100A4 CFL1 RPL32 PRPF38B RHOB ATP6V1F IGFBP7 GNAS DKK1 CST3 SARAF CRTAP SRP14 IGFBP2 GNB2 CLDN3 HAPLN1 SEC61B FREM2 BEX3 PGK1 SESN3 CLU MARCKSL1 PLK2 PLOD1 COL3A1 LEFTY2 GADD45B RHBDD2 MEIS2 PRDM1 LRP1 DDX17 RPL34 COL11A1 TTC3 SERINC1 MYADM OS9 APH1A ITGB1 GPX8 TNFRSF12A YIF1A COPB1 MXRA8 LBH PHLDA1 PRXL2A TMED9 CLIC1 PCOLCE MFGE8 LAMB1 RHOC FXYD6 DAD1 ATP6V1G1 CPE COL2A1 CXXC5 FBLN1 GUCY1A1 B3GNT2 PPP2R2B GLI3 COX7C MZT2B PMEPA1 CHCHD2 VCL JUN SEC61G LRRFIP1 CCNI HAS2 SERPINH1 KRT10 GOLIM4 ITM2C TAGLN MYL6 NUCB1 NEU1 GCC2 PLOD2 IGFBP5 TLN1 ATRX UACA RPSA CREB3 FAM114A1 SLC16A3 PITX2 SOX4 COL7A1 RNF5 CAVIN1 WFIKKN1 TPM1 SPINT2 FKBP14 MACF1 INTS6 ACTB SYNE2 ANKRD12 CUTA COL1A2 FJX1 ARL4A BCAM DST HM13 EDNRB LMO2 RBP1 PEG10 CAPN2 IGFBP6 CYB5R3 TMEM263 COL6A1

Column: 41421_2021_316_MOESM2_ESM.xlsx-Table_S1_1_Overlapped_genes_d6-Unnamed_5
Caption: human blastocysts7. Comparisons of our results with data derived from E5–E7 blastocysts7 revealed 40, **1**  Supplementary Table S1
Genes (660): NEDD4L ELOC LCMT1 TNPO1 BCL9L ATG101 HBP1 DPM1 LGALS3 CCNB2 SEC61A1 RAP1B USP42 TXNL1 TOLLIP ING2 FTL PHLDA2 PRDX6 HSF1 CTBP2 USP16 SLU7 NDFIP2 C9orf78 MGAT1 TYRO3 MT1X ZNF706 DSC2 PTRH2 SH3GLB2 TGFB1 CTH STIP1 ANAPC11 BTG1 PSMB1 BLTP2 RAD23A SRRM1 TOMM5 AGAP3 PSMC2 MYC SAP18 SLC3A2 RUSC1 MTPN RAC1 RPS20 KRT18 PAXBP1 GOT1 YKT6 WBP11 UGP2 UBQLN1 PAPOLA GALK1 MDM2 RAB8B HMOX1 AZIN1 S100P GGH KIF22 DNAJB1 H2AX TBC1D14 NADK CDC42EP1 RAD21 DEDD2 SEMA6A TDRP DAP3 MBD3 GNAI3 SASH1 SKA3 CENPF CHMP5 EIF1AD HSD17B4 MRPS34 ZNF277 EIF2AK1 RBM38 CLIC3 CPSF4 GADD45A PIM3 IFRD1 EAF1 ATF1 ATF3 FHL2 RIT1 CNBP DPY30 EIF1 TALDO1 PSMD1 EIF3B HACL1 PGP EIF5B DNAJB6 CARS1 PTPN12 UBE2A FAM13A SDHB HECTD1 SNX8 NCAPG DESI2 ANXA1 PLAAT3 PITPNA HPGD CDC37 GDE1 SLC31A1 RAB6A SQSTM1 H2AZ1 RIOK1 SIN3B NCKAP1 JUP KATNBL1 ATXN2L GSE1 ASAP1 AGFG1 PTTG1IP HUS1 BIRC5 BRMS1 ARL5A SLC30A1 FKBP2 NFE2L2 ABHD17A YTHDF2 PRC1 GATAD2A CKB MIDN CD164 DAZAP2 SCNM1 PA2G4 RAB11FIP1 UBE2L3 TNFAIP8 AHSA1 LMO4 GART CLIC4 NEURL1 WRAP73 TARS1 AKAP8 ACTR6 ATP2B4 STARD10 ATP6V0D1 LRRFIP2 RNF114 KIF2C MIS18BP1 EIF4H PSMA5 GABARAPL1 NECTIN3 TFPI DAXX MFSD12 DNMT1 PSMA1 PLIN2 SNAP23 ZC3H11A MPZL1 HACL2 SMC4 PLEKHB2 CDCA2 SERPINB9 IMPA2 NRBF2 ERV3-1 POLR2K WEE1 KIFC1 SIRT7 FBXO9 SNX5 CCT3 CTSL SIAH2 RNH1 RNF38 QSOX1 PFDN2 GOLGA2 LARS1 FASTK RB1CC1 PAWR PAXX ETHE1 HEBP2 HSPB1 MKRN1 ZCCHC8 CBX3 DNAJA2 TENT5A SGO2 CEBPG ESRRA NUS1 GLA TFRC AAK1 FTH1 ZFAND2A C14orf119 HDLBP TOP1 SLAIN2 NPLOC4 GTF2A2 PKIB SYF2 RASSF8 CNOT3 AURKAIP1 FADS3 MIB2 UBE2B VPS28 HSPA1A UBAP1 FBXL15 CLIP1 KHDRBS3 EHD4 TXLNG GOLGA5 SDF2L1 KRT23 CITED2 CDC34 UBE2G1 WASL NCOA4 SH3GLB1 TANK SAP30BP DLGAP4 IER3 PSMB6 DNAJC3 MEST EMC8 CEP85 PKP2 CTNNA1 FYRD1 PTTG1 OGDH ENTR1 FKBP4 TMED5 BABAM1 MYO10 SIKE1 DDX21 PROSER1 ZNF331 AKAP8L PRKCZ SAT1 MIMS1 RNF11 VPS4B UBE2S KRT8 PABPC1 CFAP298 BNIP3 ING1 SPSB3 PTGES3 FDX1 HK2 PLEC TBK1 LRIF1 TOX4 CDC42SE1 ITCH SACK1D FASTKD4 PELO SURF4 BZW2 TSLIG2 WDR74 IGF2 MRPL20 SNW1 NDUFA6 RPS11 RHEB GADD45G GRPEL1 POU2F1 SLC6A8 PFKP CCDC59 MEX3D USP15 CCSAP CSNK1A1 SUPT5H C12orf75 SERTAD2 DOCK4 ZFAND3 CD47 CAMLG MRPL4 KRT19 ATP6V1E1 PAIP1 EHD1 GLRX5 AIF1L RELA PDCD4 HEXIM1 FBRS CCNE1 FBXO11 EXOSC8 STK40 TMUB1 NR2F6 FABP5 SLC7A8 RCC1 LRPPRC TLK1 ASPM HSP90AA1 GATA3 GATA2 DENND10 CRIP2 YARS1 RPL13A CALCOCO2 PSMD13 PSMC6 HSPH1 AIMP2 ISCU ECT2 LGALSL WIPI2 KIF20B NUCB2 IPO7 STT3B ABCF1 RNF10 CSNK1E NANS CCNDBP1 MED15 AURKB SLC7A5 C12orf57 CEBPB NIPA2 TSSC4 SSU72 SH3BP4 DNM2 CYBA AKIRIN2 SMG7 UPP1 DDT PSMA7 SLTM RRM2 LGMN OAZ1 YWHAZ SNRPA1 YWHAH GSPT1 TIMP2 MAN1A2 GSK3B COX20 IFT20 RSRC2 PGF PHKG2 TFAP2A C1orf21 PTP4A1 MKNK1 IQGAP1 IDI1 MOB2 CHP1 EIF2S2 TRAPPC4 TAF13 ALAS1 DDIT3 SNX27 TOP2A EIF2B2 ACLY AMD1 TMEM167A RGS16 COG3 GSKIP EPAS1 REXO2 PSMD14 CCDC174 HDAC2 MT1G PPP1CB CDYL CIAO1 SP6 RIPK2 FMNL2 TSC22D1 TRAPPC3 CGA GNA12 TWF1 PLPP3 MANF CENPN TBC1D20 TMEM167B ZNRF1 FOLR1 KARS1 TNS3 TBX3 ZC3H15 DDX39A BRD2 CDKN1C ULK1 GNL3 CARHSP1 PSMC1 MIIP CSNK2A1 HMGB2 SGTA METRNL MRPS15 MRPL57 ADI1 EDF1 PAIP2 NUPR1 NAPA SLC4A2 ATG12 IGF2BP1 GPX4 STX12 PSMB7 YTHDC1 CLPX VASP ETF1 SMIM13 NRDC IER5L EGLN1 ZFAND5 ANKRD10 TEAD3 CYP11A1 KIF2A TXNRD1 B4GALT1 DNAJB9 DDB1 CDK11B MCUR1 KPNA2 USP3 ADIPOR2 RBCK1 SBDS OCEL1 YPEL5 EIF4G1 OXLD1 ARF6 COASY CMC2 DBI MARK2 BPGM ILRUN MCFD2 DDA1 PSMD2 ERVW-1 RAB2A CAMK2N1 PACSIN2 DBF4 TUFM SRP72 PRR5 LYN MT2A UFD1 DNAJC15 DDX27 ARHGAP11A BASP1 UBC EGLN3 CKS1B BAG3 CENPE INSIG1 RMND5A SWAP70 NARS1 TSLIG1 PSMA3 NEDD9 LONP1 NAMPT PERP CREM MT1H FBXW5 PSMD11 UBE2K TIMM44 RAD23B FAM50A MT1E PSMD3 H2AJ RDX CKAP2 YY1AP1 AKR1B1 ZNRD2 HMG20B TRABD CKS2 EIF3G SETD3 CCNK DSP PSMD6 AARS1 NDUFB1 BCL2L1 NOSIP ZMYND8 ECI1 PRSS8 GHITM PSMC4 PDLIM2 EIF2A RYBP RBBP7 ATMIN BLVRB NLRP2 ASAH1 ZNF703 ESYT2 RNF126 PITX1 CCSER2 IER5 CMAS SELENOK RAI14 SDC1 CXXC1 SPPL2A VCP ARL8B ARRDC3 MTHFD1L CDK2AP2 WBP2 NUP50 GPT2 EZR H1-2 EIF3J TBPL1 MRPL34 RASSF7 MSX2 ARIH2 FOXK2 SELENOT KDM3A MCM7 RMND1 TCEA1 STX10 MLLT10 UBFD1 DAZAP1 SCD CORO1B ARL6IP1 ATP6V0E1 RBBP6 HSPA5 CKAP5 MPRIP RER1 BHLHE40 BEX2 POLR2F PSMC5 NCOA3 FGD6 S100A11 ARPC5L PIK3C2A JARID2 SESN2 AKT1S1

Column: 41421_2021_316_MOESM2_ESM.xlsx-Table_S1_1_Overlapped_genes_d6-Unnamed_6
Caption: human blastocysts7. Comparisons of our results with data derived from E5–E7 blastocysts7 revealed 40, **1**  Supplementary Table S1
Genes (72): REST GRB7 GDF3 TSC22D1 ID1 RND2 IFITM3 CECR2 IFI16 TOR3A POU5F1 ZIC2 POGK RBM8A COL6A1 PLPP2 MYCN MEIS2 SFRP1 GABRB3 MSH6 CDCA7L PLEKHA5 GPR176 MAD2L2 G6PC3 EMP3 L1TD1 DPYSL2 RPRM ARFGEF1 FRAT2 MDK PLP1 FXYD5 MAP1B FILIP1 HDHD5 NUDT15 DACT1 ETV1 LAPTM4B CCL26 SEC61G PBX1 WDHD1 AP1S1 UTF1 SOX2 TMSB4X ARHGEF10 LRIG1 PINK1 STMN1 PARP1 REX1BD ZFP36L1 DPPA4 TEAD2 CALB1 FGF8 TUBA1A GNAI2 IGFBP2 HMGA2 MCL1 ALDH3A2 OAZ2 GPX1 SLC39A10 CGNL1 VASH2

Column: 41421_2021_316_MOESM2_ESM.xlsx-Table_S1_1_Overlapped_genes_d6-Unnamed_7
Caption: human blastocysts7. Comparisons of our results with data derived from E5–E7 blastocysts7 revealed 40, **1**  Supplementary Table S1
Genes (15): FLRT3 ALCAM ACTC1 JUN PITX2 CADM1 FN1 GPC3 GSN RHOBTB3 P4HA1 ATP1B1 COL18A1 LBH SERPINH1

Column: 41421_2021_316_MOESM2_ESM.xlsx-Table_S1_1_Overlapped_genes_d6-Unnamed_8
Caption: human blastocysts7. Comparisons of our results with data derived from E5–E7 blastocysts7 revealed 40, **1**  Supplementary Table S1
Genes (36): STARD10 IDI1 ADI1 PRR5 KRT19 KRT18 SETD3 GATA2 PDCD4 KRT8 MPZL1 GART FOLR1 FHL2 PKIB PAXX RAB11FIP1 RAI14 TFAP2A JUP MYC BASP1 COG3 CLIC4 CLIC3 PRSS8 EZR EHD4 KHDRBS3 PTP4A1 PERP SLC7A8 GATA3 TFRC C1orf21 SLC7A5

Column: 41421_2021_316_MOESM2_ESM.xlsx-Table_S1_5_Overlapped_d8_and_10-Unnamed_1
Caption: human blastocysts7. Comparisons of our results with data derived from E5–E7 blastocysts7 revealed 40, **1**  Supplementary Table S1
Genes (1507): FEZ2 BNIP3 ZNF106 ASH1L CD99 MOSPD1 ERP44 YIPF2 CHPF CD63 NDFIP2 VIM ITGA5 CHIC2 PACSIN2 CCDC90B PRDM6 ACTG1 THEM4 SS18 SLC5A3 B4GALT1 TP53I11 TNNT1 AGPAT2 TRIP12 CPED1 ARHGAP28 PURA BNIP2 MYC TMTC3 CRLS1 ZMIZ1 LRRC32 ZFP42 FERMT2 GAMT ANXA6 PKNOX1 SPSB1 TOPBP1 ATP5MC3 RGS3 PIGH SPCS2 SHARPIN ZBTB24 SAXO6 EMC3 COBLL1 TANK TMED2 TMEM45A GSN LUM ZDHHC5 NCKAP1 CMTM7 VASP SNAP23 STRN3 MTLN ATOX1 AMOTL1 ALDH2 MAN1A1 COPB2 PKDCC UNC50 RNF217 REXO2 SELENOP PERP HMGA2 SST HIBADH ADGRL2 GSTO1 TSC22D3 IFNAR1 LGMN NFU1 NAV2 ATP6AP1 SYNGR1 FILIP1L TMED5 CEP170 BAG2 COL18A1 AZI2 SLC39A14 TAX1BP3 PDGFRA PAPSS1 WNT2 JUN BST2 DCBLD2 ART4 ATP7B MGST2 TSPAN5 AEBP1 P3H1 SNX3 IER3 SSR4 MYL7 LMF2 AFP MME NEK6 KATNBL1 LPP NENF GPC3 SPATS2L CFL2 HAND1 OGFRL1 YIPF4 ITGB1 GLRX2 PVR VPS29 GTPBP6 SDCCAG8 LAMA1 SEC62 PFKP SETD3 ZFYVE16 TRPM7 MED10 TYMP PHACTR2 FLOT1 COPG1 MPC1 CALM1 STX3 CTDSP2 RPL36AL TSPO MRPL17 IGFBP4 PLOD2 MSRB3 ACAA1 SSR2 RTN4 ARHGEF40 GADD45B CSRNP1 ARID3A LOXL1 ARL6IP5 B4GALT7 EIF1AX MT1E SLC4A2 ZC3HAV1 TMEM98 AUP1 PPP1R14A SURF4 NEXN RBCK1 TAGLN TEAD1 CRB2 TLE5 LIMA1 MT-ND5 ASPH CNPY3 CHSY1 ATE1 RSRP1 ZMPSTE24 GABARAPL1 KLF6 STXBP6 BPNT2 PLSCR1 RHOD ANXA1 TPST2 FHL3 CNN1 PIGP ANTXR1 ARSI TXNIP GFPT1 TSC22D1 KRT19 NFKBIA CSRP2 RAB23 TMEM245 PODXL AOPEP GNB4 POSTN HCFC1R1 SUCLG1 PHLDA1 GLIPR2 DUSP6 RGS13 CAP2 FLNB DSC2 FLRT2 QPRT SDF2L1 RECQL HAS2 PRDX4 ARMCX3 FRZB HOXB6 EIF2AK2 NDUFAF5 SERP1 SUPT6H KIF5B RAP2A P4HB PLCE1 NSF KDELR2 SLC2A3 MAPK9 DYNLT3 SYS1 DUSP1 EIF3E ARPC3 BOK AP2M1 UBE2J1 ARF4 PCMT1 LRRC59 TSLIG3A ADAMTS6 SLBP SPIRE1 GALM MXRA7 PLD3 ACKR3 JMJD6 HOXA10 PRRC2C FSTL1 SEC61A1 GATA4 ATP6V0E1 GALNT10 TMSB10 CNPY2 ARMC9 GULP1 PRCP TERF1 ARHGAP29 CALU PRDX6 ATP6AP2 KYNU SAT2 STAT1 TMEM59 SKP2 IFITM2 ERLEC1 TNNI1 POFUT2 SPCS3 GTF2A2 RECK ROCK2 MGAT4B TNNC1 CAB39L NAA20 BTN2A1 MAB21L2 PDIA3 ITM2C TPM4 NAPG GCC2 ACAA2 TMEM214 RHOBTB3 HACD1 MTRF1L DIPK1B ADAM10 KCNMB4 PTPMT1 PRSS35 HSD17B12 PLPP3 TP53I3 ASAP1 DUSP3 SHLD2 CHM ENPP1 HDAC8 GOLT1B ASH2L COL4A1 AHNAK KRT8 COL6A3 CAPZA2 MYRF EFEMP2 PELO PRICKLE1 MRPL40 PKIG RGS2 TPM2 SNAI2 CLN5 ANGPTL2 LEPROTL1 CTSA CD9 PXDN IFNGR2 FYTTD1 MLF2 ANKS1A TMED7 RDH11 RPP25 PDPN SELENOK GLRX DHRS7 PLOD3 MFN1 ADAM19 AFAP1L2 GTPBP8 PON2 NUCB1 PHF20L1 PTTG1IP ACTN1 EMC7 SRP19 ISG15 ANXA3 TXN TBX3 CDH11 MAP9 ACSL3 CMTM6 KRT10 HOOK3 MTDH PLEKHA1 RPS27L AHCYL1 SEC22B EIF4G2 VAMP8 UBE2L3 ARL1 UXT SMIM14 SHTN1 CTSZ TCF21 PARD6B SNX9 FSTL3 IGF2 SEC23A ETFB ARL4D WDR1 RTL8C MYOF XRCC4 FKBP10 GMFB SPECC1 OPTN BAD GLT8D1 CCNQ SPTBN2 HEXB RAB13 PLAC9 PXDC1 GOLGA2 A1BG PLBD1 RTCA TMEM9 COX17 ZBTB1 SERPINB6 PACS1 ARL2BP SPTAN1 APOA1 ACTC1 LAPTM4A MLLT3 HDAC1 VCF1 EGFL7 GNG12 FXYD5 PTBP3 TPM1 ADPGK COX7A2 SRPX PLPP5 TWIST1 PDCL3 MYO1B TM2D2 MYH10 UACA LARP6 ZFX FUOM GALK1 PDZRN3 TFPT RAB18 LASP1 EXT1 NMD3 UTP14A BTG3 SARAF FUNDC1 MRC2 CCND3 BMP4 TSPAN15 DYNC1I1 APIP SLC25A17 P3H4 PRRC1 DERL2 PCDH10 USP12 MYO1C MGST3 TMEM87A SRD5A3 GPR180 CASP6 MXD4 CKAP4 YIF1A SNX17 CYB5D1 COPRS BAMBI MPZL1 SNX4 CD59 MED13L SCRN1 ACTR1A ARHGAP42 SESTD1 CHN1 COMT ITGA1 RND3 ZFP36L2 SMS VAMP7 CDC42EP5 C1GALT1 ATP5F1E ELOC OS9 SKIC3 SMIM12 TCF4 HSPA5 ARHGEF3 NNMT CDKN3 TMSB4X CD81 MEST NID2 YARS2 TSPAN9 ANAPC10 TNFRSF12A GALE NLRP2 RPL39L FURIN PRADC1 MICOS13 TIMP3 PHLDA2 CITED2 TWF2 ANXA2 CAST ARSL RNASEH2B CDC50A PDLIM5 LMAN2 TMEM87B RRAGA CLTC MYL4 CDC42EP3 SLC4A8 NUDT4 ARL6IP4 PSME1 MMP24OS TFPI RAB31 PHF19 SMAD5 ZNF706 GOLGA3 ATG101 SUMF2 RAB32 CMBL XIAP TSPAN13 PCOLCE NDUFB3 PACSIN3 SSR3 SERF2 RAB1A MSMO1 HSP90B1 CEMIP2 BCAP29 RAB5A CAMK2D COPS8 HEG1 TIGAR RGS10 ARL8A TMED9 RRBP1 B3GNT2 MSN ADAMTS9 RAB27A RAB2A TMEM41B DLG1 SLC30A5 TMEM263 MDK PLA2G12A PEA15 SELENOW PGM1 MIA3 SYAP1 ITGAV HM13 LEPROT ITSN1 SPTLC2 RPL22L1 MYH9 VRK2 OSBPL8 ADAMTS12 EIF4EBP1 FBLN1 CRELD2 SLC35F5 BAG3 ILK HK1 JAK1 ZFPM2 HOXA13 LRRFIP1 LSM1 ARPC2 MAGED2 FAM89A COLGALT1 OSTC USO1 ARFGAP3 UBXN2A RIC8A SCARB2 FLT1 RABGGTB CDK1 MCHR1 GUCY1A1 CDC42EP1 JKAMP COL4A2 AP1S2 LIX1 PPIB ERRFI1 FAM114A1 MDFIC TGOLN2 NPW AMIGO2 NMB HOXB5 AEN TRABD2B FLNA ZDHHC17 PABPC4L GALNT1 PGM3 H2AJ GPAA1 RNF115 DLC1 SMARCA1 HECTD1 ACOT9 AFDN LMCD1 LDLR PARK7 EIF4E2 LGALS1 DYRK2 N4BP2 FJX1 TMEM51 SELENOS ARMCX2 MTHFS MCTS1 DSG2 WIPI1 PTH1R SPRYD7 ETS2 NEU1 MYL12A RALB RPS4X MORC4 CTSL TGFBR3 CNIH1 RHOC SVIL ARHGDIB MAN1A2 RYK OSTM1 RAB1B TMED10 NSMCE3 LRP10 PHYHD1 TAF3 DRC8 VAPA PIP4P2 TOMM70 RAMP1 OSBP BLVRB TRIP11 MYDGF HOPX EPN2 LAMC1 FTL DIAPH3 SMAGP BCAR1 VTN SLC7A5 SEC13 CDC27 ROR1 APLNR EFNB2 EHD2 IL6ST ADGRA2 DYNLT1 TNFRSF1A RAB34 SH3BP5 TM9SF3 TLN1 NIPA2 FNDC3B AAMDC CCDC80 PPP3CA ATRNL1 PHLDB2 EGFL6 RERE VEGFC CTSV KCTD12 COL5A2 UBL4A CTTN EHD4 CREB3 BLVRA AKT1 DESI1 SLC39A2 PCYOX1 ELK3 MMADHC ARHGDIA FZD2 TLN2 SEC11A SMYD3 ACTR10 MAN2A1 MGAT2 CHPT1 PGRMC2 DOK4 HLTF TMED1 RRAS PRNP STT3A CRHBP ARG2 CLTA RFK NRBP1 MGP MED8 ATP1B1 ERVH48-1 COMMD1 KCTD6 FN1 FIBIN PLK2 RGS5 ICMT KCTD20 MAP4K5 ELOVL1 SERINC1 BIN1 CRYZ PPP4R1 S100A11 CD248 VCAN ALCAM ITM2B SPON1 CAPN2 PRR5 APPL1 FAH TMEM50A EED AAK1 LRRC41 TIMM17A CGNL1 IDS SC5D YPEL5 KRT18 ARHGAP10 FAF2 TIPRL RGS4 USB1 PBK MYL12B SLC1A3 AHCTF1 RSU1 PKN2 GFPT2 PSMD1 TUBB4B NECTIN2 GTF2B SRPRA NXN AP2S1 CALD1 DSE CTSD SEL1L ME1 ECE1 DSP LGALS3 PICALM GINM1 VAMP3 CLDND1 LOX CERS2 AGFG1 RGCC UFL1 TRAM1 UBE2M ERGIC2 MAP2K4 DSC3 MLX GANAB TES TSSC4 GGNBP2 RASL10B ZBED11 SFT2D1 PTN AKAP12 CYB5R3 PSMD8 KDR AIDA KCMF1 ACTA2 LOXL2 LDB2 SLC2A4RG RNH1 EVA1B TMEM131 RBM7 BEX4 HSPB1 ARSK HS3ST1 PMP22 APP PRKAR1A SLC35F2 PDIA5 ARFIP2 CARS2 SERPINF1 ST3GAL1 COL6A2 MCFD2 TMCO1 BNC2 HTATIP2 SLC31A1 SYPL1 SPIN4 TMEM88 POLR2L TGFBR1 TMEM9B CHD3 ANO6 COPA CTSC NAALAD2 PTPRD PLOD1 HOXB8 PAMR1 SIL1 UBXN4 RHOG PCDH7 PNRC1 MINDY2 SCYL1 SERINC3 CTHRC1 AGPAT4 LEF1 ZNF814 EGFLAM TWSG1 CLTB PTTG1 SELENOM ATF3 TNNT2 PRXL2C ADAMTS1 JUNB EIF2S3 ADD1 ATP2A2 SGMS1 DAB2 RBFOX2 LY6E FKBP11 CYB5A GCLM SLC25A6 PLS3 PCOLCE2 FRMD4B LYN TMEM126A SMC4 F3 CDK16 TMEM179B KRTCAP2 TEX264 UBE2E3 WIPF1 ACTR3 ETS1 ATF7IP2 CASP3 SEC61B HOXC8 SBSPON SAMD4A ATP1A1 MUC12 SERPINH1 SLC3A2 MAPK6 CDK6 OAF ATP6V0B RPS6KA3 MOCS2 TGFB1 COPZ2 PAG1 SERTAD3 PKP2 GNG2 TOR1AIP2 AP2B1 EVA1A P4HA2 ADAR AQP1 SEC24D ZHX1 FGFR2 MACO1 GPSM3 COL5A1 NID1 CHMP5 LIFR HUNK LRP1 TOMM20 CHI3L1 HAPLN1 COL4A6 UTP6 LRPAP1 ST3GAL5 DNAJC10 LRRN4 GOLM2 EMD DIPK2A ALG13 MAP3K1 HOXB7 MAP4 FBLN2 DAP RSPO3 AFF4 CAPZB APOO MAGT1 IFT20 CD164 WWTR1 ASAH1 RAP1B CLU SERPINE2 MVB12A SDF4 YIF1B SNX14 PDLIM1 CDC42 EVI5 KDELR1 MMP2 NDUFA12 CASK EPB41L5 SEC61G TAX1BP1 TEK SLC2A1 HIF1A PTS LAPTM4B GAS7 PDCD4 YIPF5 PJA2 PHLDA3 TPST1 GNG11 ADD3 COL1A2 FLNC NUAK1 CD44 TBCA MID1 GNG5 TRAPPC1 KCNN2 SSR1 STON1 MYL9 LAMP2 FEZ1 GSTM3 TCEAL8 COL6A1 SLIT2 MYL6 CREB3L2 RESF1 WWC2 C1orf21 POMP ATP5F1C PRKAR2A RDX CYBA FKBP14 WTIP CLPTM1 CNN3 LYPLAL1 APLP2 HTRA1 RBMS3 PFN1 TGM2 ZC2HC1A MBNL2 NHERF1 MORF4L2 CENPE SNX7 OAT PDLIM3 PLTP TMF1 PDXDC1 CXCL14 GALNT7 DKK1 TMED3 SH3GL3 NICOL1 POGLUT3 CD276 DEPDC1 APOC1 MT2A DPH3 XBP1 EFR3A BCAP31 DMKN PPFIBP1 PPP2R3A CST3 SETD7 POLR1D KCNMA1 DNAJC1 GATA6 IKBIP ANKLE2 ALG3 SIPA1L2 NPTN MGAT1 COL1A1 CMTM8 NAGK SEC31A NRP2 FAM177A1 FBXO7 SLC1A5 SFXN1 COL27A1 NFE2L2 VPS37A SH3BGRL3 SCPEP1 EIF2AK4 RABAC1 HEY2 GOLGA4 BAIAP2L1 FOSL2 RWDD1 TMBIM1 FKBP2 MXRA5 MAGED1 KIFAP3 IBTK PRKCSH CEBPD VGLL4 DYNLRB1 TXNDC15 LDHA RPN2 PARVB TAGLN2 COLEC12 S100A16 SORBS3 JADE1 TMEM70 NOL7 HAND2 RIOK3 SIPA1L1 CLIC1 ANXA11 PDGFRB LIMS1 COQ10B TIMP1 RAP1A OSBPL10 ART5 UFM1 TP53I13 UGP2 PITX1 UGDH MESD PMM1 TNFAIP1 ACADVL RBMS1 CXADR SLC35D2 IGF2R TOR1A YWHAZ CD46 PDIA6 HGF LHFPL2 MANBAL GALNT2 IAH1 MYADM SLC39A7 LPGAT1 BEX3 PRSS23 ATP5MK DNAJC15 REEP3 CAPN7 RHOA CENPW BAX CCDC186 HOXC6 GUK1 WASHC3 CLEC1B IFI27L1 SLC9D1 PFDN1 ARHGAP5 IFITM1 RCN3 LMAN1 CCN1 POLR3D HDLBP MFGE8 HPRT1 TMEM141 TMEM115 ATP11A DEGS1 CALCOCO2 ARL5B RSPO2 EBPL MAP1LC3A SH3GLB1 ISOC1 SDC4 TXNRD2 MRPL24 CD2AP PPM1K LAMB1 EFHD2 DAD1 CTSB TMBIM6 SRPRB CDIPT HACD2 PDIA4 CMPK1 BMP2 SGTB DNAJB14 ADIPOR1 ST6GALNAC3 NCOA4 TMEM259 NCS1 TRIOBP CSRP1 ACTR2 ATP6V1E1 FKBP1A FABP5 CAVIN3 AMOTL2 B2M FRMD6 B4GALT4 PTK7 OCIAD1 UPP1 DPYSL3 DAPK3 RCN1 THBS1 RSPRY1 OST4 IVNS1ABP BET1L PLAT S100A10 RASSF1 SMC5 SACM1L ATP2B1 NDRG2 EPAS1 ZEB2 ARID5B AP3B1 PSMD10 OLFML3 LLGL2 RDH14 COPB1 IER3IP1 ANKRD50 C5orf15 STIM2 UBE2S PDLIM2 CORO1C CCDC28B IQGAP1 TIMP2 ACBD3 ZNF641 TMEM50B IGSF10 MACF1 RNPEP CCNK REEP5 HSPA13 DCTD FKBP7 TMEM165 TMEM100 SLN TCEAL9 ALG5 ELF1 AK1 SPTBN1 CDC42BPB GOLGB1 CSNK1D KLF5 APOE SERPINB1 SKA1 SPRY2 GPM6B SNAPC3 PMM2 C12orf75 LBH ATP1B3 AIFM1 NCK1 VEGFB NDFIP1 GADD45A MFSD11 FBXL5 BCAS4 EMILIN2 GORASP2 GABARAPL2 CAPN1 DNAJC3 DERL1 PARVA SLC40A1 KDELR3 PTP4A1 ITPRID2 FAIM SPARC SMAD7 CAP1 EMC2 SEZ6L2 PPIC SQSTM1 CYFIP1 ORMDL2 MACROH2A1 COL4A5 ARF1 ARCN1 ENC1 VDAC2 VMP1 TSC22D2 SDF2 AXL DSTN TENT5A AP3S1 FCGRT PCNX1 TMEM167A RAP2C MMGT1 SAT1 SERTAD1 VCL SAR1B SYNE1 COL3A1 GLS PAQR8 FLRT3 CALR IFT25 PPP1R15A THY1 ASCC3 EMP3 LDOC1 PAPPA SOX6 SLC16A3 SPCS1 TMX3 IL13RA1 CAVIN1 CD151 CAPG EEA1 CSTB TWF1 IFITM3 NAV1 SHOC2 IGFBP3 SBDS ENDOD1 RNF19A RAB9A P3H3 UBE2Q2 C1orf122 PHTF2 TUBB6 GJA1 SERINC5 PTPRG MYLIP TNIK EZR GNAS PPP2CB KIFBP MANF GPC6 AP1M2 NEK7 RAB21 P4HA1 GPX8 CIB1 PTP4A2 DNAJB11 SERPINB9 MALT1 TGFB1I1 MBNL1 NRP1 JCAD TUSC3 ADAM9 SHC1 TM9SF2 ERO1A CANX HIGD1A ITGB5 TSPAN4 DCN OSTF1 EDIL3 LMNA CRTAP PDXK DYRK4 RER1 CIBAR1 SMAD9 FAM174C NUCB2 PLIN3 ASXL1 JDP2 BMPR2 PITX2 SGCB WDR36 ZYX MDM2 RPN1 GPX7 HSDL2 SELENOT SLC52A2 GPX4 FASTK PRELID3B TCEAL3 SURF6 ANLN GPRC5C CREB3L1 SPPL2A PALLD
